Gene lists read by software from the paper's tables and supplementary files (Rummagene). Names were converted to human gene symbols, whatever the organism studied; row order is not kept.

Genes (18): TIMELESS, AIP, CLOCK, HLF, CRY2, RORA, BMAL2, SIRT1, CRY1, DBP, PER3, PER2, TEF, NFIL3, PER1, BMAL1, CSNK1E, NR1D1
Column: biomedicines-10-03198.nxml--Genes
Caption: to AIP. No gene appeared down-regulated with respect to the controls. As shown in **Table 4**  Differences in circadian genes expression between patients with signs and symptoms of porphyrias and asymptomatic porphyria patientsARNTLARNTL2CLOCKCRY1CRY2CSNK1EDBPHLFNFIL3NR1D1PER1PER2PER3RORASIRT1TEFTIMELESS

Genes (17): DBP, PER1, TIMELESS, CRY2, CRY1, BMAL1, BMAL2, HLF, SIRT1, PER3, PER2, RORA, CSNK1E, NR1D1, TEF, NFIL3, CLOCK
Column: biomedicines-10-03198.nxml--Gene

Paper: PMC9775071
